Gene lists read by software from the paper's tables and supplementary files (Rummagene). Names were converted to human gene symbols, whatever the organism studied; row order is not kept.

Genes (437): SFXN5, GORAB, VLDLR, TIMM21, LGR5, EXOC5, SPIRE1, C1GALT1, SIAH1, EPN1, SPRYD7, SHISA3, SPAST, LGI1, AP2A1, UFL1, EEA1, CNOT7, MCL1, ZNF451, HNRNPM, ZNF385B, ZNRF2, SLITRK5, VCAM1, KDM4C, NOG, TMEM185A, DDN, DNM1, STX4, AKT1S1, GPR155, GABARAPL2, EFHD1, ZNF503, WBP2, SLC17A7, EXOC6, PRXL2A, SLAIN1, SMARCC1, RGS10, BCL6, TTC17, PTPMT1, CLVS2, RPAIN, CUL4A, DNAJB9, ZIC5, CNIH1, NDP, NEU3, MR1, BORCS5, OGG1, GLRX2, PPP1R7, PRKACA, CCT6A, TXNL1, CLEC7A, MCU, TAX1BP1, DUSP8, SLC48A1, RAB3IL1, HERPUD2, NLRP12, RNF40, ARMCX3, METTL23, BRSK1, ARL3, USP30, CARM1, HDGF, ACTR3B, CCDC43, SYNJ2BP, CD38, LATS1, KMT2E, BZW2, SIRAL2, DNMBP, TMEM9B, FRMPD4, PRRG4, CYP26B1, TRMT10C, PTMS, CCDC3, ACTR2, CABP7, RPL19, PPP1R15B, GNA12, APLP1, PPFIA3, NTF3, CAP1, RSBN1L, UBE2S, MTCL3, MINAR2, TMEM184C, WRNIP1, FN3KRP, CTNND1, UBA3, TMEM17, TGFB1, WDR43, LARP4B, EHD3, RNF8, UBQLN2, CELF2, CLCN3, LACC1, REM2, CYP46A1, EAPP, SELENOK, SDHAF3, MRAS, RABL2A, GABRA2, ZFAT, PLA2G7, GRTP1, ADRM1, ZNF251, AGAP2, PFKL, CTF1, PRRT2, SHOC2, MTFMT, RAB3A, RAB5IF, SRD5A1, RPS26, SMIM8, USP9X, GGH, MAP1B, DHX40, ST3GAL2, MAD2L1BP, MOGS, KCNA3, INO80E, HSD17B11, PHYHIP, UCP2, ATP6V0C, LMF1, SEC61B, ITCH, PSMA2, ZCCHC12, SNRNP200, RRAS2, TSPYL5, MLLT11, RAB18, SERPINA12, ZNF24, LY6E, HOMER2, APOOL, SMAD7, AGFG2, UBL3, CLDN11, PTPDC1, C1orf53, MRPL44, POLR2G, EIF3M, UPF2, VMA12, NKAP, MRPL35, DPP6, NME7, PIBF1, PRR12, MDC1, RNF34, ODC1, UBE2J1, GTF3C5, ANKRD29, TAFA5, PPIA, NRBF2, CABP1, TSPAN7, TBC1D10A, FIBCD1, USP45, TRIM46, HTRA3, ATP5F1A, RFC5, PI4K2A, NMT1, CHST2, CTDSPL2, HACD3, DPP9, C1orf52, FRS3, RPL7, COPG1, EIF2S1, GREM1, SPRY4, SLC27A4, PCSK6, RNF19B, YWHAH, HOGA1, APEX1, MB21D2, PSD, AZIN1, GPR27, CARNMT1, RAC1, RAB7A, SHC1, CFAP68, RHBDL2, C9orf40, IMMT, IP6K2, SRR, MYT1L, GSE1, TBC1D14, EID1, ADHFE1, SEMA5B, DYRK1A, KEAP1, TLN2, LRRC10B, PCM1, CSGALNACT1, THOC2, SERPINI1, OS9, TMEM200A, LDOC1, PPP1R11, COPZ1, SCN2A, CCDC181, SGCG, RASA1, RWDD3, ALG2, LIN37, WDR20, ARL6, TIMM8B, KLHDC2, IL36R, CEBPB, GPR12, STXBP5, FAM185A, UBE2D1, LITAF, CLSTN1, CHD3, GATC, NANP, SMU1, HCN2, KCNA4, TMEM158, GEMIN4, ZFP36L2, CWC15, METTL3, PRAF2, ATP6V0E2, MTF1, NUDT11, COX20, COLGALT1, CDC5L, TBL1XR1, TPH2, LANCL1, PFN1, ARL6IP5, ARCN1, NR1D1, ARHGAP5, RRAGD, AMN1, SOWAHA, CHAC1, INSL6, TERF2IP, DHTKD1, COMMD3, ACTB, ZFPM2, P2RY2, MRM1, MLF2, UGP2, SYT12, SOX2, EPHB2, RGMA, SBNO1, FYN, ZKSCAN1, RIMS1, INTS14, ADD1, ZNF879, ZIC2, CCDC127, RSRC1, TCEA2, VAMP7, FAM220A, SPCS2, NFIB, EPHA5, FGFR2, FDX2, TMEM151A, THAP11, SLC13A3, GDI1, RNF139, SRPRA, PCDH1, SRD5A3, BTBD2, DDX23, MRPL42, PCSK2, TPCN1, FXR2, SLC25A23, MAP1LC3B, CMAS, MGLL, HHIP, USP7, TSPYL2, CDC123, UCHL3, PHOSPHO1, PLCXD2, KCTD13, IRAK1BP1, TMTC4, DAPK1, ZAR1, RAVER1, PHRF1, PPA1, KCTD1, NT5E, GPR3, TLNRD1, GNPTAB, RAB33B, USH1G, TMEM106A, FGF13, C1GALT1C1, TMEM218, CACNG8, NDUFAB1, KCND2, CBLL1, SNRNP27, PSIP1, NAA60, ERICH1, PSMD1, TNK1, FGF12, RNF181, RPL22, GLCCI1, PRKCE, BCAR3, RPH3AL, STXBP1, SERTAD4, WBP11, LEMD2, GNAL, GABRA5, ANKRD46, PMP22, COPS7B, PCBP2, PLAA, PSMC2, TMCC1, CNIH2, IL33, CACNB3, DSCAML1, PLPPR1, TRIM27, IFT74, EGLN1, RTN4RL1, TTC1, FTSJ1, KIAA1191, KPNA4, NUDT16, KBTBD2, PRR14L, RABL3, USP1, NMB, SNAPC3, BLTP1
Column: 1479-7364-8-4-S2.xlsx-LR-Symbol
Caption: exposed to FST versus their respective unstressed counterparts. Bioinformatic analysis revealed significant changes in **2**  Additional file 2LR datasheet. Statistically significantly changed transcripts between FST-exposed and control (unstressed) LR rats  Click here for file

Genes (143): CYYR1, IPO7, GCDH, TAFA5, H2AX, ANKRD10, HACD3, SUB1, GSK3B, EIF3M, ITM2A, BLOC1S4, NIPSNAP2, DGLUCY, ABCC9, EXT1, EIF2AK3, UNC13C, RPS27A, PABPC1, PDIA3, BMPR1A, PRKAR2A, LIPE, ACOT12, RNF11, ITGB3BP, C10orf71, TRA2A, CFAP20, EEF1AKMT2, FNDC3B, KRAS, RIPK1, CLIC5, RNASE4, ARFGEF3, GEMIN6, CHDH, CFAP157, ATP5MK, POU3F2, IQUB, LYSMD3, RPL35, WNT11, NEGR1, MBTPS2, ELOC, CCDC136, ITSN2, MRPL18, IDO1, WFDC2, RBBP9, NDUFAF2, TIMM8A, DYNLL2, PAK3, RASA1, C4orf33, PID1, BRAF, RARRES1, ZNF24, JAG1, ITIH4, UCHL3, PLAG1, WNT5B, CAPN9, USP53, RND1, NKAIN1, CFAP90, REV1, TAF11, PCNA, PRR12, MSI2, FBXO11, PRPS1L1, THTPA, ZNF654, RCBTB1, FEN1, KLHL4, EAPP, MRPL47, XPO4, TMBIM6, HNRNPM, CDK7, RLIM, ZFP36L1, RBBP8, ZCRB1, PACSIN1, RBBP5, NAMPT, OR6C6, SKAP2, FAM3A, THOC2, SLC44A5, HYAL1, KRT86, GABARAP, POF1B, ENTPD1, RPS26, RPL37, RABEP1, B3GALT4, RB1CC1, MAP3K10, SGPP2, GGH, TMPRSS5, IL1RAPL2, ALG8, DLC1, ACTL6A, NUDCD2, RXYLT1, YBEY, MRPL24, IFT74, MRPL53, TUBB, FTSJ1, ETFA, MRPS18C, FN1, ARL4A, RPL39, LIN7A, SETD5, LARP4B, RAD17, RPL18A, ZNF518A, NUDT2
Column: 1479-7364-8-4-S1.xlsx-HR-Symbol
Caption: their respective unstressed counterparts. Bioinformatic analysis revealed significant changes in 258 transcripts (243 upregulated; **1**)  Additional file 1HR datasheet. Statistically significantly changed transcripts between FST-exposed and control (unstressed) HR rats  Click here for file

Genes (15): RPS26, HNRNPM, LARP4B, THOC2, FTSJ1, HACD3, PRR12, GGH, ZNF24, IFT74, TAFA5, UCHL3, EIF3M, RASA1, EAPP
Column: 1479-7364-8-4-S3.xlsx-Sheet1-Gene_Symbol
Caption: FST versus their respective unstressed counterparts. Bioinformatic analysis revealed significant changes in 258 transcripts (24**3**)  Additional file 3Common transcripts between HR and LR. Statistically significantly changed transcripts that were similarly affected in HR and LR rats in response to FST  Click here for file

Paper: PMC3941591
